Paper: PMC7074254
Source: Rummagene, which extracts columns of genes from supplementary tables. Genes are given as human symbols even where the study used another organism, and not in the table's order.

Column: genes-11-00230.nxml--Gene_Symbol
Caption: more than 1, we identified a total of 10 differentially-expressed genes (DEGs) upon LACCE (**Table 6**)  Ten representative differentially-expressed genes upon LACCE treatmentID3ANKRD1RHOBTB3RNA18SN5CA2IGFBP3KRT15BNIP3FGFBP1DDIT4
Genes (9): ANKRD1 BNIP3 CA2 DDIT4 FGFBP1 ID3 IGFBP3 KRT15 RHOBTB3
